Paper: PMC5993571
Source: Rummagene, which extracts columns of genes from supplementary tables. Genes are given as human symbols even where the study used another organism, and not in the table's order.

Column: v1.xml-Table_2-Gene
Genes (12): ANGPTL8, ANKRD22, ATAD2B, FRMD3, HYPK, ITPRIP, LRRC42, PMPCB, RETSAT, TEX44, TFB2M, ZMYM2

Column: v1.xml-Table_3-Gene
Genes (22): ANKRD7, CTC1, DCAF4, DNAJB1, GSTM1, HSPE1, NANP, NYAP1, OR10A3, PIGC, PNKP, QRICH2, RNF222, SLC6A11, SLPI, STN1, TMEM229B, TMEM253, UBQLN4, ZNF432, ZNF471, ZNF580

Column: v1.xml-Table_4-Gene
Genes (9): ALDH16A1, ARFIP1, CDRT4, MLXIPL, NAAA, SLPI, TMEM8B, TOR3A, ZNF337
